Paper: PMC3781216
Gene lists read by software from the paper's tables and supplementary files (Rummagene). Names were converted to human gene symbols, whatever the organism studied; row order is not kept.

Column: v1.xml-Table_2-Unnamed_0
Genes (6): CXCL8, IL10, IL13, IL4, IL5, IL6

Column: v1.xml-Table_3-Unnamed_0
Genes (5): IL10, IL13, IL4, IL5, IL6
